Paper: PMC4773113
Gene lists read by software from the paper's tables and supplementary files (Rummagene). Names were converted to human gene symbols, whatever the organism studied; row order is not kept.

Column: pone.0150105.s003.docx-0-S1_Table_Information_on_the_37_SNP_s_included_in_this_study_The_individual_SNPs_are_sorted_by_refSNP_rs_number_and_grouped_according_to_their_associated_trait_2
Caption: (**S1 Table**)  Information on the 37 SNPs included in this study.(DOCX)  Click here for additional data file
Genes (34): CTNNBL1, DNAJC27, FTO, G6PC2, GNPDA2, GPRC5B, HNF1B, KCNQ1, KCTD15, LINGO2, LRP1B, MAF, MAP2K5, MC4R, MTCH2, MTIF3, NEGR1, NPC1, NRXN3, NUDT3, PCSK1, PFKP, PPARG, PRKD1, PTBP2, PTER, QPCTL, RPL27A, SEC16B, SLC39A8, TMEM160, TNNI3K, TRA2B, TSPAN8
